Paper: PMC3930130
Source: Rummagene, which extracts columns of genes from supplementary tables. Genes are given as human symbols even where the study used another organism, and not in the table's order.

Column: MI2014-659206.nxml--Human_ligand_old_name
Caption: effect of chemokines and chemokine receptors on the development of MS [36–38] (Figure 1). **Table 1**  Chemokines described in patients with MSCCR1, CCR2CCR1, CCR4, CCR5CCR5CCR1, CCR3, CCR5CCR1, CCR2, CCR3, CCR5CCR3CCR4CCR7CCR6CXCR2CXCR1, CXCR2CXCR3CXCR3, CXCR7CXCR4, CXCR7CXCR5CX3CR1
Genes (12): CXCL11, CCL21, CCL5, CXCL10, CXCL9, CCL20, CXCL13, CCL8, CCL7, CCL2, CCL17, CCL19

Column: MI2014-659206.nxml--Chemokine_receptors
Genes (9): CXCR5, CCR4, CXCR2, CCR5, CCR7, CCR6, CXCR3, CCR3, CX3CR1
